Source: Rummagene, which extracts columns of genes from supplementary tables. Genes are given as human symbols even where the study used another organism, and not in the table's order.

Genes (1210): WASF3, ZNF239, ZNF141, PTPRE, ZNF703, DSTYK, MBNL2, KLF8, CASP7, FHIP2B, SLC49A3, PLA2G4C, PALLD, FAM89B, ABHD3, IGFL3, STYX, TOMM40L, SORBS2, SRGAP1, MT1H, THAP8, SRRM3, ZNF34, GOLT1B, RPUSD4, ERAP2, ELL3, BTN3A2, ETV4, CAPN5, NSMAF, NDRG3, ARHGAP45, FAP, WNT5B, ARHGDIB, LGI3, NAA38, PELI3, COL4A1, DENND1B, CHD4, ADAMTS2, MAPRE3, ZNF836, LIPM, SLC9A7, DCUN1D5, GANC, MYCL, ST3GAL2, SNRNP27, GNAI3, SH3GL3, TMBIM4, TRIOBP, CELF4, RAB35, ITGA9, TXNDC12, ZNF236, STRBP, ZNF444, MATK, SPSB4, MIEF1, ZNF615, PPP1R16A, TERF2, CNTNAP5, VTCN1, PTPN6, EHD4, PIP5K1C, USP31, ITGB8, HDAC7, PLA2R1, ABLIM3, PKP4, TNFRSF6B, CIB3, PLAU, ACTR1B, FADS3, MOG, TPR, CYP24A1, H2BC12, NUDT8, RAI14, ZC3H13, CUL4B, ZNF573, SSH3, ZDHHC17, MAPK3, RUFY4, KBTBD7, HAGHL, ATP8A2, RANBP6, KRT24, SNRNP70, RECQL5, LARGE1, FAM114A2, DDX5, KAT2A, ABCA5, TAF5, SDK2, KRTAP12-2, SLC2A5, KLHL21, SLC25A35, TNKS2, DPYSL3, PLA2G4D, POTEF, ATP11C, PLEKHF1, ZNF500, KCTD15, FZD8, CHD7, DHX8, VPS37D, VPS4A, SLC26A2, ARHGEF12, TNRC6C, TFCP2L1, MAP7D3, COL27A1, TTLL5, TRAM2, CTDSPL, ZSCAN16, GCC2, SNX3, PTPN18, RNF125, GRK3, SLAMF9, CYP27C1, HEXB, PLK3, SLC35B2, PPP1R3G, PABIR2, CCNB2, TSPAN11, PRR5-ARHGAP8, WDSUB1, ZNF766, DCTN1, CHMP4C, PLOD2, ZNF823, HOOK3, SCARA5, ZNF555, PSME3, SERPING1, UCHL3, SLC67A1, ATP2C1, MPDZ, SLC25A5, KPNA6, YES1, SPATA2L, ENO2, RNF145, ZNF283, YWHAQ, AP1M2, MAPRE2, RDX, PTPRF, LGALS9, ANKRD28, METRNL, ACSM5, LRRC8D, SLC30A4, SPSB2, SLC66A1, PARP14, DENND2A, SH3GLB2, LHFPL2, TIPARP, HDAC6, NGFR, FKBP7, SENP5, ZFR, SLC37A3, HSPA5, PITPNM3, ZDHHC4, TPM4, TBCB, RNF139, YBX1, FRAS1, ZNF7, TRIM6, DNAJB8, GOLGA8A, ZNF701, SDR9C7, FBXO6, NOCT, HSPG2, MAP2K4, ZNF655, TRPS1, SEMA4D, RAB6A, REN, TRAF7, TTC12, PLEC, PIP5KL1, PTPRU, CIAO2B, DVL3, PARD6G, ARF5, OCEL1, P2RX4, CASP5, NSUN4, TFPI2, FEM1B, PEBP4, ARHGAP26, ZNF207, C1S, ARL9, LRP10, YPEL4, IRAK4, ATP1A4, ATXN2L, NIPSNAP3A, ANKRD6, USP43, TMTC4, NR2F2, GCAT, USP48, RAB26, ZNF552, LRRC8C, ARMCX3, GZMM, GSDMD, RBM20, HLA-DQB2, ZBTB9, RMND5B, TRPM5, DGKQ, ITPR2, TMBIM1, FLVCR1, ZC3H12A, ACSF3, HECTD3, MYMK, SEC11C, ABLIM2, SIRPB2, RAD54L2, SCNN1D, H2AC20, MPZL2, RIPK4, ZNF384, DOCK5, KRTAP5-4, NT5DC1, SLC25A6, NECTIN4, NT5DC3, CITED4, ATP1A3, LAMA5, TFDP3, KLK2, CRTAM, PSMD14, ACTR6, HAS3, ZMIZ2, CTSS, PTGFRN, COL4A5, TNC, EPS8L3, SYNE2, PGM5, ZXDB, RNF40, STK3, ZKSCAN5, LGALS9C, MAFF, DUSP9, DHX33, SALL3, MT1M, LDHC, ZBTB24, RAB8A, RPS6KB2, YAF2, DTX4, STX19, TINAGL1, SLC35A5, PIM1, GRINA, NSD3, VAMP4, RDH14, RAB5A, ESRRA, GSTP1, B3GALT4, USP4, E2F5, B3GNT4, MORC4, EAF2, MUSK, FZD9, IL17REL, SLC38A10, CDK9, PTK7, NR2F6, MAPK6, FGD2, FBRSL1, ZNF563, BEX4, MAFK, PIM2, MT1F, SERINC3, ZC3HAV1, CREB3L4, SAV1, SH3PXD2B, MKNK2, UBXN2B, GOLGA6L9, PTMS, VWA2, NIPAL3, UNC5B, TSC22D4, DNAAF10, SLC27A5, NFE2L3, CELF6, ALDH3A2, SRPX2, TMPRSS7, ABCC10, EDA, GPRASP3, RELL2, SP6, PHC3, VAV2, YWHAZ, IGHMBP2, NACAD, GPR119, NCCRP1, EPHA4, DAAM2, TAOK3, RILPL2, SLC25A24, SLC11A2, IGFBP4, EIF2AK3, SPHK1, MAPK11, FAT3, RORB, SPRY4, DNAJB9, B4GALT7, UBE2D4, CNGB1, PCBP1, S100A5, SLC39A8, ZSCAN20, SPATS2L, GLTPD2, TMSB15A, H3C4, TBC1D17, ARHGEF17, ANXA8L1, ARHGEF10L, ZNF320, RNF5, ARL6, UBP1, RFX7, KIDINS220, GPX2, PRMT2, TRIM32, EPHX3, KRABD5, USP38, SLC4A8, EXOSC6, NFATC3, HSPB6, SH3GLB1, SPOCK2, ZNF670, ZDHHC3, SLAMF7, C1RL, ANO9, APEX2, PPP1CB, ZNF462, TUBA3D, OTOF, CYRIB, NEDD9, BPNT2, ZNF433, H2AC16, DOCK9, KLF9, AP2S1, HIBADH, DENND5B, LMO2, SLC25A32, GNB4, DRD4, DENND2C, TPD52L2, PRPF4, PLCH2, SLC44A3, ZBTB7B, EXOG, NUTM2G, ALDH1B1, PWWP2B, CTDSP2, SPRY2, SH2D3C, SACK1H, KANK4, XTBD1, RPS6KA2, TOM1L1, BMP2K, CDKL5, THSD4, NDN, NUBPL, ZNF610, PLCD3, ZNF260, GALNS, TMEM63C, ZBTB2, UBE3A, CHST12, SNX7, SPHK2, QSOX2, TUT7, CSNK1G2, TGFBR2, ITSN2, PAM, DCUN1D4, PRKCH, TMEM184C, PLOD3, NPM3, ZNF607, GOLGB1, BCL2L1, SLC4A11, ZNF564, DSC2, SACK1D, KCNMB4, NPM2, SBNO2, LMTK2, PCBP2, RGPD5, MAN1A2, RASAL2, PLXNA3, PLXNA4, APOOL, PLEKHA8, KLHL28, SLC4A3, MSN, TBC1D16, ADD3, ITPRIPL2, UBE2S, KLHL24, ENTPD6, STX2, NLK, DUSP28, IL1RAPL1, EFS, MOV10, TRIP6, RABGAP1L, GJB2, ATG4D, MAFB, LMTK3, UBE2O, OSMR, LUZP1, UBTD2, ZNF787, KRTAP5-5, CAPN15, KLHL9, TIMP2, CEBPG, ADGRL4, AP3M2, F2RL1, ATP2C2, FKBP5, TXNRD2, SACK1G, TLNRD1, ZNF84, TMEM86B, S100A6, SRI, MYO1E, TMEM200B, SYNPO2L, ZC3H12C, TEAD3, PRMT6, RAD54B, AMIGO2, BAIAP2L2, RPS6KA3, GRB7, HSD17B1, SETD1A, CA5B, PTK2B, KRTAP5-2, ABCC6, PARP9, CDR2L, TRIB2, B3GNT5, RCN2, SNAI2, CEBPB, DLGAP5, MAGED4B, ASRGL1, SEZ6L2, ST6GALNAC5, MICALL2, MT2A, IRX5, SESTD1, TES, GPRIN2, ESPNL, AHCYL2, PPARG, FZD6, GALNT5, MYO1B, RBMS1, CHD3, IDH3G, POGLUT3, PAQR4, EHD3, C1QTNF4, PFN2, IGFBP3, CACNG7, TLN1, RACGAP1, TMPRSS6, SERPINA6, ESPN, AGTPBP1, PLBD2, B3GNT7, FASTKD3, RERE, GNAI2, TET2, ZYX, SNRPN, RAB4B, UBE2T, TEP1, KRT78, RGL2, PIM3, SEC31B, TTC39B, CASP4, LIMD1, BICDL2, TGFB1, SCARF1, PTPN20, CAMK2N2, SLC12A9, GRK6, CDC42SE2, OSBPL9, SRGAP2, PBX4, IL6R, VEGFB, ZNF442, HDAC8, ECT2, ZNF778, SH3BP4, ZNF331, EZH2, CUL5, CDKN2D, RXRA, TOX4, TARS3, CARD9, TXNRD3, CA11, SHC2, USP35, MAN1C1, RCC1L, ADSS1, SPAST, ARHGEF19, STIM2, CTSV, HOOK1, BNIPL, PEAR1, NDRG2, MLLT6, LPXN, PLAAT5, UBA7, RUNX3, RHOV, GNG8, TRAF6, SPAG16, SLC25A44, KRTAP20-1, ADGRG1, ARF6, TSPAN3, PGAM4, CTNNAL1, MID2, PPP1R16B, EFNA3, CELSR1, DIP2C, HDGFL1, MPZL3, MCAM, FOXO3, TOM1L2, GABPA, ANXA5, AQP3, PI4K2B, SETD5, PAIP2B, SMARCA5, CCNB1, FOXO4, BAG5, CCNA2, WDTC1, CPAMD8, SMARCD2, PPIL3, CDK13, DENND5A, APPL2, CBLC, GRK4, PPP2R5D, SERINC2, SPRY3, TRIM22, LDHD, FUT7, UNKL, PRELID3B, STAU1, KMT5C, EMP3, NEURL2, GNG12, ENTPD8, THBS3, PCNT, MYO1C, CUL4A, GGTLC1, USP40, LPIN2, SLC44A2, TASP1, RFNG, NET1, YARS1, ARL5C, TBC1D12, HYOU1, RASGEF1A, STX1A, GLS2, PPIF, CHST7, ADAR, CROT, MT1X, KAZALD1, H2AC25, FOXP4, E2F4, AP3S2, ARFGAP3, PAQR3, CSGALNACT2, ZNF480, NPTX1, ERGIC3, CDK12, H2AC13, FBXW7, WASF2, HDAC9, ZBTB7A, PTK6, ASAP3, SLC12A8, VEGFC, KLHL25, APBB3, DHX32, LHFPL5, FBXL7, ADAMTSL4, KAT2B, ZNF284, SCN4B, DYNLT3, EVPLL, GOLGA8F, H2BC13, KBTBD3, VAMP8, HSPB8, RNF126, MYO1F, GALNT3, S100A4, NFE2L1, TM9SF4, TAF9B, OCLN, E2F6, ZBTB25, TMEM150A, SEMA3F, RNF167, NT5DC2, SUV39H1, CDK18, NAV3, SLC9A8, ASB13, CAV3, KIFC3, IVD, APOBEC3G, RASSF5, CTSO, FARP2, ALDH3B2, RDH12, MAPKAPK3, CADM4, PSIP1, DENND2B, AGO3, CNOT12, PLCD4, CYP27B1, TSC22D3, KIF3C, TNFAIP6, CBLN3, UTRN, RABL2A, CD164L2, BRD4, ENTPD7, RPGR, ZNF627, MTMR4, AGFG2, SLC33A1, ING5, STK39, GSTA4, DGKZ, EPB41L2, COX7A2L, MAP2K6, PGAM1, NIBAN2, RIPK3, PRKAG3, GGT7, PAPSS2, ALDH2, OR10C1, KDM4D, KCTD5, EIF2AK4, ACTL6B, PPP1R3E, ZFP64, ZNF441, GALK2, GPX4, TRIM23, GNGT2, TTC21B, PPP1R3D, TACC3, PODNL1, TAF5L, ARMCX5, AGO2, MAP2K7, ATXN1L, ARHGEF5, ENTREP3, CORO2A, PPP2R3C, SETD2, HSPB3, MKRN2, GRAMD2B, SEMA4G, ZNF83, SYNE1, TRIM68, PANK4, MARVELD2, VRK3, STAT5A, KLHL11, GSTM5, ATF5, MCRIP1, ADAT1, RNF181, TRO, MSX1, ZNF664, UBE2A, RAB37, GNA12, NSD2, H3C11, SETD1B, WASL, RABEP2, TCHP, USP9X, ARL5B, MBOAT2, NOD1, KLHL3, CTDSPL2, AQP9, FBRS, PBK, B3GNT8, SEC16B, PLEKHF2, KPNA7, TMOD4, ZNF528, ST6GALNAC6, SP7, CA9, ZNF488, UNC5A, RASA1, LDHAL6A, STAT6, TRIM63, LMNB2, KDM2B, THRA, ZNF792, EDN3, RBM47, SLC25A42, COL1A2, MYCN, KLF2, ORMDL2, DLX6, KRT6A, RTN4RL2, KLHL22, ERCC6L, PLOD1, CSGALNACT1, RCC2, TJP3, FAM120C, ZDHHC8, ZNF57, TMEM161B, SERPINB8, CPT1A, MAN2B2, KLHL8, FKBP3, KRT6B, SAP30L, LTBP4, PEF1, VLDLR, ABCD4, CAVIN2, SEC22C, MIER2, TRIM34, SYNGR3, HNRNPH3, CTSL, YPEL5, TGFBR1, SEMA5B, SLC16A4, BTN3A1, ABCB8, HSPA1L, KBTBD4, MAN2B1, LCMT2, MCOLN2, GOLGA4, MATN2, SUN5, FKBP11, ZNF76, INSR, MIER3, RBMS2, NDRG4, OSTF1, THAP2, CNOT6, ZNF669, ZNF844, POMGNT1, OXCT2, ABI2, USP8, CAMTA2, LRRC8E, GOLGA6L10, CCNQ, PYM1, TNFRSF10C, TREX2, PTPRR, WNT7A, HNRNPH2, ZNF133, ITPRIPL1, FARP1, EXTL1, IGSF1, TOR3A, COL5A2, KCNK12, ALDH9A1, GALNT6, FZD7, MAFG, CHST4, HSD11B1L, SOCS3, FEM1A, CHSY1, HARS2, DPF2, CELF2, ZBED3, PARP11, ZNF841, H2BC26, JMJD7, P2RY2, DOCK8, PTPN4, ZNF79, RGMB, UBE2Q2, NF2, FBXW2, CTSA, LGALS7, SSC5D, PLAGL2, RNF138, PLAAT4, RWDD2B, CAPN3, DUSP4, TTLL4, MDGA1, NIPAL4, TSPAN6, MEGF6, ZBTB6, TPM3, NOD2, ADAM8, ZNF658, S100P, NR1H3, RAB31, PRH2, S1PR5, STON1, HADHA, RTL5, ZNF791, PAOX, LSG1, LARP1B, ZSCAN21, B4GALNT4, GRK5, DMTN, EPHB6, MAP3K8, SH3BP1, DHRS2, TLN2, APOBEC3C, DHX38, AP3M1, ZNF449, ZNF677, LIPN, CYTH3, ACTR1A, RASA4, CAPRIN2, TP53I3, RSPRY1, PDE12, SYNGR4, NES, TRIM56, SHF, ISG20L2, GGTLC2, LATS2, NRP2, TGFB1I1, H3C8, SLC9A9, TLE2, KRT6C, RASAL1, STRADA, TMEM106C, SBF1, BEX2, PLEKHA7, EML5, CHST8, SDR42E1, ZNF783, E2F3, PLA2G4A, PIAS2, MOSPD3, PDGFB, WDR83, APOBEC3F, ARSJ, MMP25, HGFAC, FMNL2, CTSE, ASB7, LEPR, RGS14, ZNF747, ZNF692, STARD8, CDK8, SNCG, ZNF33B, FOXA2, RXRG, SCN2B, UCP3, HSPA8, SMARCAL1, KCNG4, ZNF880, CPT1C, ZNF763, ZNF468, ULK1, ARHGAP29, LAMB3, USP7, TESC, PTPN9, RAD54L, DOCK6, NUTM2D, ZNF630, JMJD6, GNG5, ZNF430, NME6, UGGT2, ERBB3, KLHL23, RAB8B, RUNX2, TRPV5, ENO3, AP2B1, ZNF600, MSRB3, DPY19L4, RAB11FIP2, HSPA2, ZBTB7C, ERGIC2, EIF4G2, VPS4B, TMEM45B, CFAP184, ATP11B, ZSCAN18, PMM2, DNAJB5, RELT, MAGEL2, SLC44A4, PLCG2, AP1S3, WNT7B, KLHL18, TMSB4X
Column: pcbi.1004256.s023.xlsx-r_-0_6-Gene2

Genes (2090): SFXN1, SEC24A, ACTBL2, CXCL2, SLC7A5, E2F4, CLTA, PACSIN2, CHCHD10, DECR1, SERPINB10, H1-5, ZNF267, MICALL1, ARHGEF4, LRRC37A2, ZNF575, BRAF, TNS3, DRP2, LYST, HAP1, IGFL2, ETS2, FLYWCH1, CARD16, ABLIM2, RDH16, SREBF1, FST, KRT7, PARP4, PACSIN1, KIF3A, HOXC12, SEMA6B, FRAT1, MORF4L1, KRT4, ZNF649, RGS19, ARRDC3, SLC27A1, GFRA1, ALS2, HNRNPAB, NKTR, HERC4, SOCS5, ANO4, ZNF10, CIAO1, SERINC3, AKR7A2, SPRR2G, NPIPB7, SERPINB3, ZNF700, RNF111, LXN, AZGP1, GPC3, FUCA1, NFYC, SACK1B, EHHADH, ING1, RLIM, PRPF38B, TCTN2, FOXL1, EFNB1, DND1, CYB561A3, ZNF302, KRT13, NAA15, ARNT2, TMPRSS4, ZNF492, CRABP2, KIF24, THBS2, NLRX1, TMEM184B, PRB2, PCDHA5, GALNT1, ZNF148, SLPI, ATAD3A, CRMP1, NT5C, GPRC5B, BRWD1, ARF3, CBX3, HNRNPA2B1, ZNF347, ANKRD29, ARSK, TMEM9, SEMA5B, NEMP1, MYO5A, ZNF561, SCAMP2, TMED5, CEACAM7, FBXO27, IFIT1, LMCD1, RAB3A, NANOS1, KRT83, PLOD2, NRAS, NPM1, GRPEL1, KIF14, PTPN5, CASP4, GCK, BTG2, NUDT11, CSTA, FASN, ORAI2, SLC25A23, SPNS1, PTGR1, HLA-E, TRIM24, FEN1, ARL3, PPIL4, SESN2, LRATD1, CXCL3, KDM7A, LYPLA1, C4B, NCOA1, SIRT2, CAVIN4, MCM4, AGPAT5, REEP2, DUOX1, ANP32B, SLC30A2, LCE2D, ZNF613, H3C4, TJP1, PHKG1, FBXL16, KRT14, ITGB7, KLK11, AKAP12, SLC25A10, LAMB1, P2RX2, EPS8L1, RAP1A, CDH13, GRK2, QTRT1, KBTBD11, SLC41A1, TOR1AIP1, KLK14, DYNLL1, NDRG2, RSRC1, CDC25A, TSPOAP1, EPCAM, TRIM32, ZNF677, PIK3R2, KLF12, SLC35B2, CNN3, DAPK1, ZNF681, MAFA, TNFSF12, ATF2, OSBP2, OAS1, EP400, SLF1, H2BC15, CYP4F2, REEP4, LIMS1, SOX13, ZNF813, SLC39A14, ITGA4, ZDHHC14, DUSP22, KRTCAP3, EHMT1, KIF21A, KRTAP4-11, AP1S2, HEXIM1, STAG1, RPS4X, DNASE1L1, FGFR1, DAAM2, E2F2, ZNF550, SIK2, SGPP1, ZNF212, APOL2, MTHFD1L, GJC1, TBC1D8, CDK11A, MAP7D1, CNN2, AUH, EIF3C, S100A2, DYNC2I2, CHST11, KRTAP11-1, GSDMA, AQP5, PDLIM2, RPS4Y1, CTSO, MAP3K7, LRRC34, ID1, IFNE, MAPK1IP1L, ZNF23, ACLY, DEPDC1B, S1PR1, MRGPRF, KRT16, CBR4, C1R, NUCB1, ZNF14, ZNF436, ZNF497, ARHGEF16, EXOC3, CDK1, SPRR2E, CSNK2A1, AGO2, ZNF441, IGFBP3, RAC1, NRK, ZNF264, B4GALT3, SNX18, DSC2, SAA2, P3H1, ZSWIM4, NAT1, HR, ZFP91, PLEKHM1, RNF11, SCRN2, ECHDC2, MED13, KLK10, ZNF300, CHST2, GAS2L1, CEACAM1, IFNGR2, NR1H2, FADS1, AFAP1L1, ISG20L2, DMWD, DCLRE1B, ZIK1, CUL2, NEK10, FCHO1, MCF2, PLK1, AHNAK, DIRAS1, DDTL, ME1, ABHD15, XKR8, SUMO1, SMU1, ACAP2, CST5, MAP1LC3A, LCE2C, MYL12A, HOMER1, HES2, AMFR, ASAH1, TLE5, DHCR7, DCUN1D2, ZBTB34, BAK1, DCUN1D1, CRNN, PYCARD, HS3ST2, DOCK6, ZNF197, MAPK1, MPV17, ZNF564, GPR180, UBE2A, BCAR1, BTN3A1, SIAH1, TUBGCP2, PRRT3, FOXC1, VAV1, RBMX, SMN2, USP25, HECTD2, TM2D1, DHX36, SHC2, MAML1, PPP1R13L, ANK1, ATP7A, ASXL1, CPNE5, PIP5K1C, IQGAP1, CYP4F12, ANP32A, RPL10, CHPF, GPX1, KIF20A, ANKRD13A, OLFM2, LEF1, CEBPA, ZNF432, RC3H1, LTB4R, KRTAP4-1, PTPRA, H1-3, CPT1A, ZNF480, ZNF25, LAPTM4A, CALML5, FOXE3, CALCOCO1, SERPINB13, RPL26, GNB1, ZSCAN21, DHRS4L2, MEIS1, DYRK1B, LILRA1, HSPA1L, SERPINB2, CLK3, ASPH, PILRA, ANO10, AP3M2, SYT1, KLHL2, RB1, CDK12, MYL2, WIPI1, SLC25A39, S100A7, SYT2, DLC1, CTTN, GPR107, IL6ST, ARHGEF10, ACER2, CCNB1, MMP17, AARS1, AGBL5, NEDD4, ZNF254, ZNF551, DDT, HBE1, PCBD1, MPZL1, TIAM2, CALB1, DHX29, PPM1G, EMILIN1, APOBEC3C, CCND3, ADGRG6, KCNQ2, SATB1, PNPLA3, H2BC4, KRTAP10-10, JRKL, COL13A1, ZNF623, CASS4, PRICKLE1, EIF1, SLC44A2, SLC29A2, DHRS1, SLC7A11, ZBED8, KRTAP10-3, VDAC1, GGT1, MRGPRE, CARD6, PGAM1, PRPS1L1, IGSF9, CAMK2D, GSR, CLEC18B, CYB5R1, SLC6A2, ITGA5, H2AX, CCNL1, PPP2R2A, PNMA1, FBL, ZNF219, ECHS1, TMEM14B, VPS26A, SLC44A3, TBC1D10B, PPM1B, ZNF546, REL, TXN, UBE2D1, VPS4A, SOS1, ZNF714, ETS1, ZNF222, RAB18, CCPG1, WDR62, MAN2B1, PLEKHG2, PKMYT1, TCEAL1, LAMB3, RBM39, DDX60, LCE1A, YPEL3, SP2, ICAM4, LCE3A, LCE3E, TRAF3, GADD45A, CUZD1, CYP3A5, LIMCH1, SCAMP3, DUSP12, RHOD, WNT7A, GAB1, RNF125, KLK12, PUF60, KLF6, ADRB2, SLAMF7, SLC1A4, TRIM2, INAVA, CAPNS1, MAS1L, ADIPOR2, RAD54B, ELL3, CYB5D2, AARSD1, TSPAN15, GSTM1, GNAI1, TAGLN2, ZNF138, NUDT10, CSTF1, PABPC1, TSPYL4, DOP1A, SPRR2B, SPRY3, LIMK1, IL13RA1, STAM2, DHRS7B, CAP1, H4C11, SH3BGR, SIRPA, CNPY3, ERLIN1, TUBA1A, SLC2A11, CPT1C, RPAP3, EEF1B2, PARP2, ZNF28, MORF4L2, H2BC12, ZNF468, S100A4, KRT81, MCTP1, HCFC2, CHD3, LRRFIP1, FOXD1, STX1A, NEK2, DNAJC6, REEP5, KIF20B, SMARCA2, BMAL2, KRTAP1-3, CYP24A1, CSF3R, ACTN4, CWF19L1, FARP1, RAD51, MCCC2, DHX38, PRKACA, FEM1B, FAM117A, HSD17B10, TCEAL5, HSPG2, CORO6, PRSS27, NT5DC2, GGA1, ZNF746, CLDN3, NFKBIA, SPAG4, CTBP2, MAPKAPK3, CAPN1, CDH26, H4C3, NEK1, GPC1, IL20, PJA2, PDCD6IP, NFS1, CDK10, LCE3B, PCDHGA8, LRP2, PPAN, TRIM10, CKAP2, IGSF3, ARSI, E2F3, PDIA4, FSD1, CLIP2, EEF2KMT, MAFF, FBXL14, BBS4, GOLGA6A, B9D1, RAB27A, SP1, AFAP1, GPX3, HNRNPK, ADGRD1, CLIC1, ZNF791, KRTAP5-2, ECHDC1, EXOSC7, ZNF256, DHRS3, LMAN1, CORO1A, ZFP42, EML3, MPZL2, PASK, ZC3H12A, HOXA7, EIF4A1, CHCHD3, EWSR1, RAB5B, GSTM3, MAFG, ZNF101, DEF8, BIRC2, NACA, DBNDD2, APOBEC3F, CCDC34, STK10, TRIM5, SMPDL3A, ITPKA, RBM14, RAB5A, OAZ2, ACVR2B, ZSCAN5A, FLG, SLC35E3, FEM1A, HSD17B12, BCAR3, FRMD1, IRF6, USP22, TGFA, EMP1, AXL, ZNF215, TTYH1, ZNF286A, SLC41A2, GSTM2, THBS1, ZMYM3, KDELR2, MAP3K2, DNAJA1, SMAP1, LFNG, NAB1, ZFP30, NRBP1, SAFB2, ZNF232, DCXR, ANXA3, CDC42BPA, CD274, CCNA2, GOLPH3, ZNF226, VANGL1, KHDRBS1, LAMA2, WFDC3, IFI27L2, ZNF721, TMPRSS11B, RTN3, DNAJB2, NUTM2D, GPC4, NEK11, HNRNPC, ARL2, NPY4R, RCC1, XK, CLMN, CENPE, CTAGE1, CENPF, DNM2, GSTT2, ATG4B, BUB1, GULP1, MT1B, BSPRY, SPRR1A, PIK3CA, HEBP1, ACAD9, DIAPH1, PLCB2, KHNYN, PRKAB1, ZNF836, SVIL, LRCH1, SMAD2, MEOX1, SLC9A2, IMPDH1, RANBP10, CETN2, DSG2, ZNF585B, TEAD1, CALM3, HMGN2, PPP2R5C, UGT1A6, ZNF235, SUV39H1, FERMT2, RAB11A, PLEKHA3, SLC12A4, GLI1, STRADA, ELF1, CYGB, PDIA3, MAGEE1, NPIPA1, KLHDC7B, H2BC21, PPP2R1A, ZNF695, POLH, SETD2, TNFRSF14, STX3, MYH14, MMP1, SPRY2, EDEM1, ADGRF1, GPR132, CD68, FIGN, EVPL, TMEM106B, EHBP1, ABHD14A, RNPEP, DTNA, TMC4, VAMP5, ZNF248, NEGR1, PDE4A, CAPNS2, KRT6B, MLF1, PAPOLA, LMAN1L, ZNF614, THAP2, BRSK2, RIPOR1, SIX4, SERF1A, ABHD17A, TFCP2, KRTAP2-1, ZNF20, DIS3L, MAPK7, RAB34, ABLIM3, TOR1A, RTL8A, FBLN1, REXO1, KRTAP5-4, ZNF587, FGFR1OP2, KPNA4, HECTD1, UBE2L3, TCEA2, RIN3, CEBPB, FLII, ZNF57, ZNF382, ACADSB, KCNK1, MDC1, CHST3, NCOR1, SMAD3, RBM10, CHSY1, MYO3B, HGFAC, CRCT1, AEN, STAM, PCDHGB4, ATRX, UBR1, ROCK1, PDK1, FEM1C, KLF13, KRT15, ZNF875, DCUN1D4, THNSL1, HNF4G, ISOC1, SLC46A1, CSRNP1, MTA3, MYO5C, H1-1, YPEL2, ELK3, STAG2, KRTAP4-7, CEACAM6, ACAA2, ARFRP1, ARMCX2, ZNF417, SCEL, ZNF324B, ZNF19, SLC9A1, ST14, ELK1, TSPAN3, ZNF461, PPP1R14A, EBP, NEK4, CDH22, PACS1, GSTA2, FKBP11, NOP2, SNRNP40, PYCR2, LCE2B, RAB13, NFKB1, TRIM17, ZNF134, TP53I3, COL16A1, HERC3, CHD6, BLM, MBOAT2, AKR1A1, NAA10, MBD4, HDAC4, NMNAT1, RNF13, ADGRE5, ITGB4, S100A13, ARL5C, CHST12, PLA2G4D, ZNF12, ATP2B1, USP18, EIF5A, KRTAP19-7, MEF2A, RAB2A, SMAD4, CBL, VGLL1, METAP2, ARHGEF11, SMAD1, PSG8, SYTL3, RAB17, LPP, ST6GALNAC4, BMI1, HPRT1, ZNF136, CALHM2, ST6GAL1, ATAD3B, USP31, CAPG, DHFR, YWHAQ, HMGB1, IFI27L1, ANKRD11, FBXW2, CASP1, TUBGCP4, INPP5B, P2RY1, GPBP1, KLF3, HNRNPD, HIPK1, ZNF175, RAB42, KRTAP10-6, SPRED1, PPARGC1B, ZNF273, RUMY1, B3GNT3, CLDN14, JADE2, ZNF583, DUSP10, ABR, MITF, FBXO34, CFH, SPRR2A, EXOSC8, TRAF1, STK36, GABARAPL2, HAPLN2, CASP10, KIR3DL2, SYNGR3, ZNF34, GBP1, CLIC4, TMBIM1, NFKBIB, ZNF484, KCNMA1, ATP2C1, LRIG1, ZNF567, LCE3D, MT1A, ZNF728, DECR2, LSM6, ZNF563, COX7A1, LRP11, ZNF85, SLC27A3, VAPA, MAZ, FLNB, PARP10, TUBA1B, MAFB, LMTK1, HYAL3, MAL, AURKA, CARM1, MYL5, GBP3, SCRN1, HSD17B4, TCEAL4, ASAP1, DNAJB12, ENOX1, KCTD11, TFDP1, CRYAA, ZNF415, PIAS1, BCL7A, PPP1R12A, ZNF345, ZDHHC2, POLR3G, CAPRIN1, ALDH3A2, HPGD, CCDC88B, MX1, SLC39A10, DUSP6, ZNF845, BIRC3, ZNF182, ARHGAP29, EFEMP1, ZNF189, IGFN1, ZNF90, LRRC8A, CHM, LMNB1, SOCS1, NUP62CL, EZH1, FKBP10, GRHL1, DBP, VAMP3, ARMCX3, ZNF225, ZNF121, NOLC1, SGK1, CCS, IRX1, STK40, ZNF416, IL1R1, ZNF766, RANBP17, KLHL33, KBTBD6, PJA1, TCTN1, ARPC5, GABARAPL1, BTBD2, GBF1, USP40, GLB1, KLK4, ACAP3, RRP1, ZNF442, SAR1A, CDKN2C, SLC25A13, ZBTB5, STEAP2, STRN, ZNF479, TP53INP1, IGSF1, DBF4, HSPA1A, SIK3, ITGA1, EHD2, NPC1L1, ABCA13, SAT1, CMTM3, CLCN1, HDAC1, SAFB, RNPS1, KLF5, PLEKHA4, DDB1, HERC1, KREMEN1, BCLAF1, H2BC11, BDH1, SLC16A2, HAS1, TMCC1, FAM111A, TPD52, MBOAT1, SERPINB4, KRT77, SLC4A11, CARD10, AFF1, ZSCAN20, SLC35A2, CMTM8, CD82, RBP1, CHKA, CREG1, BMP2, HDAC7, USP11, ZNF250, SETBP1, ARHGAP10, ADGRD2, IL33R, OAZ1, H2AZ2, DPP8, HUS1, HDHD2, CBR1, SLC27A2, NAPA, TRIM22, RAMP1, HLA-F, LIMK2, MT1X, PEF1, ARSD, IDE, NUCLEOLIN, DDAH1, ANKRD17, DHRS9, CDH2, BPTF, DHX16, DOCK4, GNS, MYADM, GJA1, ZNF701, TSPAN4, SH3GL1, PLXNA2, PRDM1, KRT31, STAT3, H2AC6, HSP90AB1, TAPBP, FURIN, PMPCB, FBXW10B, MAP3K12, TRIM34, CAV1, ETHE1, GPAM, HDGF, ZNF528, ZNF675, ALDH1L1, ID2, ZBED8L, RAB11B, ACOT11, MICAL2, NIPA2, SNX19, DDX20, BEGAIN, IFI35, FBXL15, AQP3, KRTAP10-2, LAMP1, HCFC1, PRB1, DLG3, SLFN11, KRT6A, SPSB1, SAMD8, DEPDC1, ZNF317, AGO1, CLK1, B3GNT2, BTG1, ITGA3, ACE2, USP47, GMEB1, MYO5B, MIB1, PRPF40A, UNCX, FBRS, ZNF107, KRTAP10-12, ZNF557, INPP5D, KCNK15, NPIPB15, STMN1, ILK, P2RY2, HLA-DQB1, SMARCAL1, MPST, SECISBP2, BDKRB1, TBC1D13, APCDD1, CSNK1D, TATDN1, PLAAT2, USP35, CKS1B, EPHB2, SLC25A11, NECAP1, BACE2, SNRPA, POSTN, STK39, BTBD16, TSPYL1, VPS33A, GOLGA8A, FOSB, CTSV, PRRG1, GRK4, GALNT11, DHRS4, MAGI1, DUSP15, VPS37A, TLN1, CYP11A1, ZNF257, BAZ1A, PLXNB1, GALNT3, ANKRD35, NHS, ZNF616, SNX1, PCSK4, DHX34, STX19, S100A12, SIRT6, EIF1AX, ANP32D, FBXO8, HACD3, IFITM1, PIAS4, HMCN2, EPC1, GABARAP, ARL4A, ATL1, SLC22A7, MTF1, ATG16L2, ZNF600, STX11, IFIT2, MTM1, PCYOX1, ZNF211, NENF, TRPV2, ARK2C, NAP1L1, MTMR11, LRFN1, RFFL, CARD11, GPRC5A, HSP90AA1, SP3, MAN2A2, ARSA, HMG20A, SRRM2, KRTAP19-1, SERPINB5, SLC30A6, S100A11, H2AJ, KRT34, CCDC102A, LANCL2, PER1, SEC24B, ZNF334, MORN1, ZBTB16, AKR7A3, FZD3, ODF2, ATP6V0A1, PLCB3, DLL1, ZNF418, FAM117B, ZBTB42, LRRC24, HLA-C, ALG10, MMP13, MAP2K4, ARF4, KRTAP19-5, PANK1, TNIP1, ZNF383, CEMIP, LRBA, CAD, TULP3, YY2, ZNF562, PEDS1, CXADR, TLNRD1, NDFIP1, BCL11A, ABCA2, ANGEL1, ANKRD2, ACAT1, LTBP2, MAPK10, KLF10, PAFAH2, ZDHHC16, COL4A1, MAPK15, LZTR1, CCIN, MAPK6, BUB3, LRCH3, ZNF304, CYP2R1, TNFAIP3, ZNF281, PPIB, RBMS1, RNF215, GPRASP3, KRTAP4-12, ADAMTS13, HOXB2, RHOBTB1, TCEAL2, CCNK, ARID1A, HSD17B6, DHRS12, CRTAM, RAB40AL, IQSEC2, EIF4G1, YEATS2, HSPH1, PSG5, PPP2CA, CRIP1, CLEC4G, GNA12, FTH1, CTTNBP2NL, SLC43A1, ARHGEF15, GSK3A, ZER1, MACROH2A1, PIM1, SLC35A3, SYTL1, FZD1, LDHAL6A, PLCXD1, ZNF496, MT1E, FAM161A, HES5, NF2, DDX1, PLCD3, CD209, ZNF580, PREP, EIF4E, BDH2, TMEM63A, REST, SCARF1, SET, PPP1R3D, OTOA, DIDO1, TTBK2, PFKFB2, CUL3, PTPN6, ATP6V0A4, EZH2, SLC13A3, RAB10, FOXO1, C1GALT1, ZBTB33, CALM1, ILF2, ZNF486, CHADL, TMED1, ERI2, GHSR, CXCL1, EIF4A2, FAS, DDX21, NPC1, B3GNT8, GPX4, ZBTB38, PPP1R3C, ANKRD39, TBP, ITM2A, RCBTB2, ANKRA2, SORCS2, FBLIM1, CDYL, RBMXL1, ARMCX6, PGGT1B, ZNF141, SMN1, KDELR1, FOS, MAEA, ISG15, SEMA3A, DRC10, ANG, CBX1, RHOC, CD151, KANK1, STOM, ITGB5, WFDC2, FRS2, EPN2, MICAL1, ARHGEF12, TRIM11, ZNF17, ANXA5, COPS6, TSPAN14, ZNF641, FGD4, ADCK1, PHF2, ZNF227, CERCAM, TCEAL8, H2AC7, UBE2S, MAP3K10, ATP1A1, ZNF430, GOLGA6C, NUDT16, PLSCR1, PRMT1, ABCA12, LPXN, CLOCK, S100A6, DHX58, CADM4, CELF1, CGN, NFIB, KLHL21, LEPROT, DYRK1A, IL17RC, ELAC1, FMNL1, AP2M1, ENTPD1, KCTD10, HIPK2, ZMYM1, ERLEC1, RBM12, IL1R2, ZNF33A, SERPINA1, FOXD2, NFIA, TOR1B, CCDC186, ZNF470, PSG2, LRP4, DIPK1A, SFT2D1, H3C13, ARSB, ATP5MC2, GGTLC1, SRPK2, HMX2, ENC1, MED25, BET1, MFSD6, ZNF160, BCKDK, NSMCE3, FUBP1, HES4, ZNF16, EFNA3, COL5A1, PTPRC, PPIA, CDHR1, NOXO1, UNC119, FOXJ3, HMGN1, VPS37B, CFAP53, PGAP6, NME1, BEX2, FAR1, AVP, CNN1, ZNF24, CREB3L1, GRB10, ATP6V0E1, MAPKAPK2, SLC16A1, ENTPD3, TNS2, CCND1, LTA4H, VARS1, ARL5B, ATF1, TRAF2, ACVR1C, CD40, KLK5, ZNF180, ZNF585A, RIGI, ALG1, NFKB2, HYAL1, DTNB, HLA-DOB, PPIL1, CDC42EP3, KCTD12, KDM2A, SERPINB1, NSD2, KRT18, YIPF4, LCE1C, ZNF502, BTD, ZNF682, COL4A2, DUSP1, NFKBIE, SGMS1, DENND4B, SEPTIN2, H1-2, VPS13C, GTF2A1, MEGF11, NEK3, ARHGEF1, PTBP1, PPP1R14B, ATXN7, DNAH9, MAGED1, ATP5MG, PCDHGA12, ZNF808, COL11A2, PARP1, ST7, CBX7, H4C8, ZNF525, TMEM151A, SEPTIN6, EXT1, ZFP82, CRIP2, STAT1, NIPA1, B3GALNT2, UBQLN1, HINT1, LGALS9, ZFP90, RAPGEF2, RUFY1, CYP2A13, PRKCI, PLAGL1, PRDX3, KBTBD2, LAMC1, RBM23, PHLDA1, DBT, YTHDF1, GGT6, MAPK8IP3, ARAP1, ARID1B, CWC27, SLC49A4, OGDH, ZNF549, RUBCN, KIF18A, TCF7, RPS6KC1, ZNF530, MTMR10, PRPS1, SAMD9, ZNF224, ARL8A, DGKD, ARHGAP11A, MYBL2, TGM5, KRT3, CSMD1, HIC1, NR2F2, TAF6, EPN1, CTDSP1, GEM, CHRNA5, FZD6, ZNF605, HRAS, SOCS2, KRT17, SLC36A1, KRTAP20-2, ZNF443, ADRA1A, PGF, ELOA, NFASC, RUFY3, ZGRF1, KCNC3, AKR1C3, WWTR1, SPRR1B, KBTBD3, CTSF, GLUD1, SLC7A1, SLC25A12, MAP6, TBX10, ZMYM2, ZNF274, SLC15A1, ZFAND1, ZNF77, SULT1A2, TOM1, FAAH, PKN1, DDHD2, SHB, SPRR2F, ACAD11, CDK14, FAM53B, IFI44, CST3, SLC4A2, GSDMB, HOXA6, OR10G4, HOXA4, EDA2R, ZNF688, PRR5-ARHGAP8, RETREG2, ABCG1, LYPD3, EPB41L4A, ARMCX1, FOSL1, PTPN2, ADAP1, PARP14, NR1H3, LCE1B, ZNF426, GUCY1A1, PPA1, ARHGEF18, NR1D1, KRTAP2-4, SHISA7, IGSF22, SMG6, ACTG1, CEPT1, SIRPB1, RASGRP2, GLB1L, RIPK1, KRT33B, ESRP1, GRINA, ZNF543, TBC1D10A, ROCK2, PTPN14, LUC7L, TNNI2, H2AC13, CLCN3, RAP1B, ERBB2, GNPAT, PIK3R1, TSPAN13, CRYAB, DDHD1, ARF1, DHX30, ENAH, CRYGA, CASK, DNAJC1, HMOX1, SLC2A14, HNRNPU, PKP2, ANXA1, ISLR2, ZFX, LDOC1, A2ML1, DOCK3, BHLHE40, AZIN2, IRX2, CEACAM3, IFITM2, DDX11, ERO1A, LCE2A, RPS6KB1, HS3ST1, ZBTB7B, DCK, LRRC8B, RASD1, DCLRE1A, SERF1B, JAK1, JUNB, ZNF737, TTL, CTSL, ATP5MC1, GJB3, LCE3C, UBE2O, KRTAP3-1, EHF, GNG7, GOLM2, PCOLCE, FMO1, SPTBN1, MT1M, ZNF202, LAMP2, NME3, TAOK1, TLR1, EEIG1, DPYSL2, SAMD10, SENP1, ATAD5, ZNF425, HNRNPA1, ATL2, G2E3, SLC25A16, KRAS, CYP2B6, SPRR2D, CSNK1A1L, GJB2, AKIRIN1, BCL3, EVI5L, KLK13, REEP1, SNX13, SERINC1, CRIM1, PLXNA1, OSBPL10, ZNF610, IVNS1ABP, GAK, PSG3, ARFGEF1, WWC1, CTSZ, TMC5, ZNF44, VCX2, SLC22A4, JMJD7-PLA2G4B, TMTC1, COL10A1, CLIP1, RBM15, ESYT1, PLEKHA6, DES, KCNF1, FBXO2, EGFL6, HNRNPCL1, PSG1, NBEAL1, HOXA2, ARF5, CCNC, AKR1B10, THUMPD2, IRAK1, TMEM50A, TM9SF1, ADIPOR1, FNBP1, ITGB2, STXBP5, DHRS7, IRF2BP1, FBXO6, HNRNPH1, SLC25A5, OSGIN1, RAB27B, HNRNPL, TRIM28, PHETA1, COL27A1, RIN2, ZNF419, KLK7, RASA1, DYNC1H1, FAM193A, PLXNB2, LY6E, CDK5R1, EPS15, OAS3, DHX33, HLA-B, MYBL1, IFI27, NLRP1, CIB2, WASF2, ADAMTS14, SLC2A1, ACP2, ZKSCAN3, QRICH1, ZNF626, CLCN5, ZNF165, TUBG1, HES1, MRGPRX3, SESN1, ANKRD6, DSG3, ZNF555, ZNF433, ARHGEF7, SPNS2, SCN2B, IFIT3, LTC4S, RNF122, SEMA4D, PLCD4, TSC22D2, ANXA2, PTTG1, NCOR2, ZNF615, ZNF669, DNAJA2, METTL2B, ZNF223, S100A8, PLA2G4C, COPS2, ICAM3, PLEKHH1, SKI, RTL8B, LDLR, HK1, ZNF266, KIF13B, DNAJC10, HMX1, UNC5A, TBL1X, ZFP62, ZNF26, PABPC3, NOTCH1, ZNF730, ACOX1, AP1S1, KLF1, IRF5, CSNK1A1, WNT5B, GAPVD1, CPEB3, CAPN14, PCDHGA2, PPIG, PRDX2, CPEB2, GMPR, LUC7L3, CALM2, ZNF92, PABPC1L, PDIA5, KIF13A, CXCL5, FHL2, NARF, CCND2, RPRD1A, KLHL27, MXD4, PLA2G2F, NFYB, ZNF320, KRTAP12-2, RELA, KRTAP21-1, ARPC1A, FNDC3A, SUV39H2, MARVELD2, PCSK5, CUL1, KLC1, ZNF100, HMX3, PRRG2, SH3BGRL2, REPIN1, NKIRAS1, USP12, ARHGAP12, RDH11, VSIG10, FAM86B1, IER2, MTRR, PKN2, DNAH11, ASCC3, ARHGAP1, EML2, BRD1, SOX15, ADAR, HBQ1, SAMD4A, STXBP1, HLTF, ZNF155, PLA2G10, MT1H, KDM5B, VAMP4, PMS1, ZNF732, ARHGEF10L, RAPGEF1, ICAM1, ZNF429, ID3, CDCA7, YIPF1, NFIC, MAST2, SLC35E1, LPAR1, WDR45, PHKA1, SMPD1, TPST1, HIC2, KDM5C, ZNF765, SNRPC, ERI1, ALPP, RRM2, TMEM167A, ZNF548, ZNF230, CDKL1, KHDRBS3, HYCC1, DENND2A, ST3GAL1, THAP7, RFX1, KLK6, PRSS22, GJB4, PTPN1, PLEKHB1, ARID4A, PDE4D, UBE3B, SPDYC, ZBED1, PDXP
Column: pcbi.1004256.s023.xlsx-r_0_6-GeneEnsemblId1

Paper: PMC4422705 (part 2 of 7)
